Paper: PMC5955152 (part 2 of 2)
Gene lists read by software from the paper's tables and supplementary files (Rummagene). Names were converted to human gene symbols, whatever the organism studied; row order is not kept.

Column: oncotarget-09-21930-s004.xlsx-FLAM76_5_5day_5uM_EPZ-6438-Upstream_Regulator
Genes (452): BCOR, NEDD9, IFNB1, PAF1, IL12B, PIK3CD, DPY30, RPS6KA3, FOXO3, KDM5B, BRD2, PTBP1, SPP1, CSF1R, JUN, SOD2, ADORA2A, SNAI2, TRIB3, GLI2, EHMT2, NFKB2, ATF4, CEBPB, PSMD14, CD40, EP300, SOX11, FOXL2, DPH5, ABCB7, NUPR1, LGALS3, A2M, MED1, TWIST1, CFTR, HDAC9, SUV39H1, CDK2, BCL6, EGFR, PRDM1, PPP5C, TLR4, ANLN, LIMA1, EBI3, NELFCD, RELB, KLF6, PNN, FGFR3, RBPJ, SMARCA4, NUAK1, E2F5, SAFB2, ITGAX, THRB, RBP4, STAT1, CHEK1, WT1, PTP4A3, RARB, IL2RA, AKT1, NCF1, DICER1, TREM1, ROCK1, PRKCE, MSR1, MAP2K1, BMP4, UBE3A, RBL1, RNF216, RUNX1, ATM, IKZF3, ESR2, NPAT, MYC, SAFB, SOCS3, TCF3, NOS3, CEACAM1, HSD11B1, HTT, IDO1, NRP2, STAT3, NR1D1, CDK9, IL6, CACNA1C, AR, NTRK1, GAS7, STK4, TAF6, ZNF217, F7, CIP2A, REL, MAD2L1, C3, LEP, CRP, CRTC2, RBX1, ELK1, ELF5, CREB1, MNT, NCOR2, HNRNPA1, TLR3, PLK1, RASSF1, SMARCE1, MAPK1, EPAS1, THY1, TGFB3, ACVR2A, MSI2, MMP2, AKT2, TNFSF10, TGFB1, DNAJB6, PRDM5, HAS1, ERBB2, CARM1, SIRT1, CDKN1A, HNF4A, PDLIM2, PRL, MUCL1, MACROH2A1, NRG1, IKBKE, MBD2, MAPK3, TP53, ERBB4, TGM2, CDK1, ATF6, KDM3A, FANCC, IFI16, IRF3, MBNL3, PAK4, JUND, LEF1, KDM8, CNOT7, MAPK9, DNMT1, SOD1, NR3C1, CXCL8, SLC5A8, RLIM, SBDS, E2F7, NAA30, H2AZ1, HIF1A, PBX1, CDK5, PKM, TLR7, BACH1, ERBIN, KIT, HDAC6, XBP1, PFKFB3, HTATIP2, STAT6, JAG1, TNF, PGF, MAVS, SMARCD3, MLH1, COL2A1, BCAS2, FGF2, ATF1, PPARG, CCL5, PLSCR1, BRCA1, IL15, PPP2R5B, HINFP, INS, TRAF2, CD24, TAB1, TGFB2, CRH, SMC3, NFYA, DNMT3B, USP18, FOXM1, BMP2, CCN5, FOXA1, RAD9A, LIN28A, E2F3, GAPDH, DRAP1, BARX2, FOXO1, IL13, HDAC1, NUP98, EGR1, NCOA6, NDRG1, MET, LNX2, UXT, CALCR, WWTR1, VEGFA, TLR9, IFNAR1, ZNF451, CDCA2, IRF8, CTR9, SIN3A, MYOC, TCF12, POLDIP3, DYSF, CBFA2T3, ITGAM, FH, RABL6, RELA, CTNNB1, IFNG, SREBF1, ECSIT, KLF4, TBXT, HEXIM1, TCF4, IL10, NONO, MXI1, DDX5, PCDH11Y, CSF3, HNRNPK, MAPK8, GSTA4, NFKB1, FABP2, E2F8, IFNAR2, CD40LG, MYB, NUMBL, CREBBP, ESR1, CBX5, SP1, HSPA5, SP3, CLU, ELAVL1, TAL1, STOX1, CDKN2A, IL4R, HNRNPA2B1, RBCK1, ITGB2, TFAP2C, TRIM29, IL2, ZAP70, MAP3K14, SHC1, STAT2, BRD7, PRKCA, ICAM1, MEMO1, NPSR1, ARID1A, TP73, RNF20, NLRC5, TFRC, NFIL3, RFX5, HRAS, RB1, NOTCH3, REV1, CFLAR, TP63, NELFA, ANXA1, SMAD3, ESRRG, ITGAL, SMARCA1, KRAS, KITLG, SOCS1, CCND1, VTN, PRLR, SPI1, ASAH1, YAP1, CEBPA, STUB1, IL3, GRK2, IFNL1, SIN3B, SOAT1, NCR3, POU5F1, IFNA2, IL27, DDX17, ELF3, FOXD3, CD44, GTF2I, MAP3K11, POU2F2, IGF1, CDK4, PTEN, RAB1B, SSRP1, HGF, MAP3K7, ZBTB17, UPF2, IRF4, PRAME, NFYB, TCF7L2, CLEC4M, IL31RA, OGA, NANOG, ERG, BAG1, CYBA, RFXANK, TBPL1, IL1A, PF4, NFYC, SCD, RUVBL1, IL4, ISG15, FLT3, LYL1, GDF15, AREG, BRAF, HDAC5, RIGI, NELFE, BMP10, ZBTB7A, MAP2K2, STAT5A, E2F4, SYVN1, NEUROG1, PGR, USF2, MTOR, SATB1, EIF2AK2, TERT, CLTC, CCND3, BTK, COL18A1, CCN2, OSM, PELP1, SMARCA2, USF1, ANXA2, PBRM1, NIBAN2, MYBL2, EZH2, BCL3, PRKCD, FUBP1, BRD4, SELPLG, RARA, ATF3, TRAP1, MITF, FOXO4, KISS1, GDF2, MAX, PIM2, NRAS, GLI1, E2F1, HDAC4, IL1RN, PML, PAWR, RHOA, ESRRA, IRF1, E2F6, CD46, NFAT5, IRF2, E2F2, CD14, RBL2, SUPT16H, HYAL1, HSF1, RNF187, SYK

Column: oncotarget-09-21930-s004.xlsx-FLAM76_5_5day_20nM_Pan-Upstream_Regulator
Genes (57): FOXP3, HP, IKZF1, RORC, NCOA3, CEBPA, SALL4, STAT3, BMPR2, PRNP, GADD45GIP1, MXI1, JUND, C3, FBXL17, BACH1, FLI1, HSPA5, CXCR3, GDF2, KDM5A, ACVRL1, JUN, ALOX15, SSRP1, TAL1, BCL11B, JUNB, CBFA2T3, NR0B2, CFLAR, SUV39H1, BMP7, PIM1, WWTR1, ACVR2A, CD163, CAPN3, SUPT16H, BMP10, KDM3A, CLDN7, ALB, ADORA2A, USF2, PES1, LIMA1, CUZD1, BRD4, PRKCI, ERN1, EWSR1, ECSIT, BRD2, KDM1A, BCL3, MYCN

Column: oncotarget-09-21930-s004.xlsx-FLAM76_5_5day_combo-Upstream_Regulator
Genes (413): MYCBP, TP63, PLCD4, SMARCB1, LGALS1, NFATC2, HFE, TSC22D3, PLK1, USF1, TLR4, ERG, DCAF1, TNFRSF8, FOXO1, SP3, MITF, TAL1, RNF126, P2RX7, IRF3, TLR7, PTGS2, PAF1, RUNX1, REL, MGAT5, RBL2, MUC1, RAC2, CCT5, NPSR1, CCNK, USP42, NFYA, RPS6KA3, KDM3A, KITLG, PADI4, AHI1, CDK9, RBL1, TRIM29, EGFR, TRAP1, GDF2, CYP1B1, KDM5B, CDKN2A, EIF2AK2, BCL6, SOX11, SATB1, SMC3, MYB, TOPBP1, CD40, SCD, MAPK1, HDAC2, TCF12, PRDM5, FOXM1, EFNA4, FOS, GABPB1, PPARG, AURKB, AR, STAT2, IKZF3, MBNL3, UBE2I, UBR5, PML, HCAR2, POU2F2, SAFB2, NR4A1, CD40LG, NEU2, ATF6, WT1, IKBKE, IRF7, MET, RACK1, NCF1, TLR3, EEF1A1, MCPH1, IL6, IRF9, MED1, CLDN7, SSRP1, RARB, TP53, LAMTOR5, CEBPA, MSR1, NFYC, SP1, HEXIM1, MYCN, RIGI, ANXA1, PRKCD, ERVW-1, MDM2, SUPT16H, SMARCD3, RARA, RB1, IL32, MTBP, IL13, BAG6, SOCS3, HDAC1, ATF2, USP18, RPLP2, IL31RA, PPRC1, FABP2, PPP2R2A, UBE3A, UXT, SMARCA4, CIP2A, ERBB2, IFNL4, PLAUR, PGR, MDM4, CBX5, UGCG, SIN3A, IL21, FOXL2, MAPK13, MAPK9, NSD2, ATM, EGF, NELFE, SYVN1, IFNL1, SOD2, TNF, HIC1, E2F6, SEL1L, DNMT3B, NFIL3, RELA, NFKB1, HMGB1, NTRK1, S100A6, ESR2, HELLS, TNFSF14, ILF3, FGFR3, ESRRA, CSF1, TFAP2C, IL1RN, NEDD9, FH, KRAS, TAB1, DRAP1, CEBPD, TNFSF11, HSPA5, OSBPL8, NOTCH3, MMP2, EZH2, NLRC5, STAT1, NRG1, PNN, CRTC2, CTR9, ZNF148, NOTCH1, NPC1, ELAVL1, OGA, MXI1, JAK1, IRF4, RUNX2, TRIB3, ISG15, SYK, MAP2K1, NELFCD, EZR, IL5, SOCS1, BRD2, TBXT, SAFB, TGM2, CSF2, CLU, NRIP1, SRA1, ATP2A1, ECSIT, SFTPA2, CNOT7, KLF4, SH3KBP1, CHRNA3, IL10, BRD7, TCP1, GLI1, TNFSF10, MAX, CHEK1, CD28, SYCP3, SELPLG, EEF2K, GLI2, KMT2D, IL11, CYBA, PTEN, IFNAR1, KMT5B, PTGES, NCAM1, PLAA, BMP10, POU5F1, FABP4, BCOR, BCAS2, GAPDH, FANCD2, IL1A, BTG2, DDB2, IFNB1, NLRX1, JUND, NCOA3, UHRF2, TGFB1, NR3C1, NUMB, NME1, BRCA1, CD44, IRF1, ZBTB7A, SNAI1, NUPR1, PTPRT, E2F1, ESR1, EP300, HOXA13, CBX3, IL33, PRPF19, CCN5, EGR1, PPP2R5C, CREB1, PPP1R1B, RELB, XBP1, SP4, GMFG, RNF34, SRC, GDF15, BIRC5, DPY30, TGFBR2, EIF3M, CDK4, ING4, TCF3, SMO, MICU1, HIF1A, MYBL2, EFNA5, TFEB, CCL3, MAP3K14, SMPD1, ELOA, TP73, GTF2I, CFLAR, PRKACB, HSF1, CD14, ATF4, TBX21, CETP, RBX1, CST5, ETS1, RUNX3, SGK1, IL17D, NELFA, TREM1, SPI1, MACROH2A1, AREG, TFRC, CCL5, E2F3, PRKCE, IL2, PPP5C, SLC5A8, EBI3, CREB3L1, MAP3K7, HGF, CDKN1A, OSM, PRKCA, EDEM1, SLC29A1, EFNA2, TERT, BMP4, RNF20, TLR9, IL31, IFNG, CDK5, C5, FOXO3, CCND1, POLDIP3, FOXA1, E2F4, IFNA2, UACA, MAVS, CELF1, IL3, CTBP1, CD24, DDX17, DICER1, BTK, IGF1R, KLF6, CTNNB1, PRMT6, FOXP3, DLX3, CXCL12, IPMK, BUD23, NCR2, MNT, IDO1, KDM5A, IFNAR2, RAD9A, RAMAC, GABPA, ARID1A, RAF1, JUNB, COL18A1, BMP7, VEGFA, CTSB, MTOR, PRL, PTP4A2, RABL6, COMMD1, FGF8, IL27, LONP1, IKBKB, EFNA3, STAT3, EIF4G1, RBPJ, DDB1, ELF3, CSF3, USP9X, IFNA17, FOXO4, E2F2, VIM, BRD4, ELK3, MYC, PRKAA2, SIN3B

Column: oncotarget-09-21930-s004.xlsx-FLAM76_Subset_unique-to-combo-Upstream_Regulator
Genes (155): PLCD4, BTK, EFNA4, IFNB1, ZNF148, ESRRA, IKZF3, DRAP1, MNT, ERBB2, RPLP2, CCND1, STAT1, EIF4G1, NEDD9, EBI3, EFNA2, CSF1, TGM2, EFNA5, SLC37A4, BRD7, HCAR2, IL33, NUPR1, PGR, ELAVL1, GAPDH, RUNX3, MYC, EFNA1, BRD4, SYVN1, NRIP1, MAX, IFNG, TRAP1, E2F6, NSD3, AHI1, XBP1, E2F3, TNF, TLR3, OSBPL8, SMARCB1, NLRX1, CREB3L1, NF1, USP9X, MAPK1, TRIB3, EIF2AK2, MXI1, TCF3, H6PD, NAB2, ATF6, AURKB, WAS, CBX5, ATF4, SDF4, EDEM1, IFNL4, RABL6, IL27, AMBP, UHRF2, ECSIT, COMMD1, EFNA3, FANCD2, BMP4, NMNAT1, RBM8A, NPC1, LONP1, UACA, UXT, CCNK, RARA, HSF1, TAB1, MTOR, TLR9, IFNL1, PRL, RUNX1, MCPH1, USP18, IKBKB, IL17A, ERG, TAL1, BUD23, CD28, TP73, CNOT7, CD24, IL1RN, EGFR, IL2, E2F4, STIM1, TNFSF11, SCD, EZR, LPAR3, CIP2A, CD44, EHF, SMARCA4, TP53, HFE, CST5, NFE2L2, UBE2I, MGAT5, EEF2K, TBX21, AR, IRF4, JMJD6, MYCN, MITF, RUNX2, OGA, IRF3, KDM5B, S100A6, SIN3A, FOXN3, PLAUR, FABP4, ESR1, SOCS1, SMPD1, ATP2A1, ADAM12, TLR7, SOX11, HELLS, ATF2, ERVW-1, IFNA2, TFEB, RELA, CTBP1, E2F1, CDK4, WT1, EIF3M, SFTPA2, SUMO3

Column: oncotarget-09-21930-s004.xlsx-MMM1_4day_5uM_EPZ-6438-Upstream_Regulator
Genes (391): CTNNB1, IRF9, GFI1, DNASE1L3, EBI3, SELPLG, STAT5A, BCAS2, AREG, PECAM1, IL18, NCR2, ZBTB5, ERN1, HSPH1, ITGB2, HNF1A, IL15, FKBPL, TLR7, TRAF3, IL10, WT1, PRKAA2, CLU, CD40LG, CDK5, CIITA, OSM, TGM2, PRDM16, IFNAR2, NUPR1, FBN1, NUMBL, ZNF366, TRIB3, PDLIM2, HGF, HNF4A, PTGS2, TAB1, POLDIP3, PLAGL2, CD209, STAT1, SFTPA1, TNF, CELF1, TRIM36, ODC1, MAVS, ELOA, NUP98, SOCS3, DUOX2, CLTC, IFNL1, RUNX1T1, RUNX3, IFI16, PTGES, TLR3, RBM5, EHMT2, PML, MAPK9, MID2, USP42, FAS, RHOC, WAS, TRIM9, BTK, TBXT, MAP2K6, DVL2, PLAAT4, ITGAL, LPIN1, PGR, SOCS1, IKZF3, SMC3, ITGA2, ZBTB7C, TRIM58, MUC1, MBNL3, DLX3, COL18A1, TRIM29, SRRM1, DSC2, TIPIN, DICER1, MMP2, RNASE2, STAT3, LGALS3, CCL5, TRIM13, IRF3, MRGPRX2, JUN, S100B, TICAM1, IL1A, TSG101, SATB1, MYOC, CD44, CALCA, IRF1, DHX8, GTF3A, IFNA21, PF4, DAB2IP, CCN5, RAD21, FGFR3, RFXAP, ALDH2, PCBP1, HLA-B, CDC42, RNF126, ARID1A, CBX2, MTBP, CSF1, NASP, STAT2, SPAG9, TRIM33, TP63, DNAJB4, ADAM10, ZFYVE16, DDB1, NEDD9, IL27, PCLAF, FOXA1, TAS1R3, EGF, IFNG, CFLAR, DHX58, MSR1, NOX3, USF1, FCGR2B, MAX, CEBPA, S100A11, VEGFA, BCOR, RNF216, BAG6, RIGI, BRD7, S1PR3, CNOT7, ZBTB17, ZBTB49, CCNA2, SOX11, SNW1, MNT, JUND, HSP90B1, DPH5, TRIM32, IFNL4, NR3C1, TP53, SIN3A, ACER3, CXCR4, SMAD5, PRPF19, SPTAN1, REL, SP4, PPRC1, NRXN1, TNFSF11, PRKAR2A, IFNA6, RABL6, TLR9, HRAS, TFRC, IFNE, RASSF5, DNAJB6, DPY30, PRKCD, CREB1, TRIM66, RASGRP4, MED6, NEUROG1, HDAC1, RARA, PPP1R13B, KIF1B, PAF1, FOXL2, LCK, SPDEF, FGFR1, RAD9A, RUNX1, BMP4, IRF7, TRIM37, TREM1, DHX9, CCL3, HSD11B1, ITGAM, CD14, ECSIT, MAPK1, HSPA5, TBK1, MED7, CDK2, SMARCD3, IFNA7, CEACAM1, IFNA17, SP3, IL1RN, BRD2, IL32, CXXC1, SAFB, SMARCB1, IFNA14, RBPJ, USP13, WDR82, IFNA2, IFNA10, MAP3K7, PLAA, IL21, IFNA4, DDR2, MSI1, CHRNA3, TRAF3IP2, SYK, NPC2, OGA, IFNA8, TERT, KRT14, ERG, KAT6A, SP1, ERBB2, IL4, CCT5, ATM, PIK3CD, WWTR1, KLF1, GFAP, TCP1, USP18, UPF2, KLF4, TWIST1, RARB, MAP2K1, FCER2, ATF4, MAP2K3, ULBP1, ITGAX, TXNIP, TRIM8, HLA-G, GAPDH, AR, LBP, SPI1, MED21, PRL, RFX5, ROCK1, PIAS2, PURA, XBP1, PELP1, IL17D, PIK3R1, IL2, OSMR, SMAD4, LUM, HMGB1, FGF8, SREBF2, TLR4, BCL6, DNMT3B, HSPG2, ANLN, RASSF6, MYC, ADAM17, ADORA2A, TSPYL2, EGR1, IL13, MACROH2A1, RHOH, CARM1, HIF1A, ELK1, IL6R, PRKCA, KITLG, MAPKAPK5, LIN9, CLEC4M, IL1B, FRMD6, NAMPT, IRF4, CD24, ING4, RAC1, SIN3B, KLF6, IRF8, TFPI, ESR1, EIF4A1, EIF2AK2, THY1, PHLDA1, SNX17, SALL2, PRKCE, EZR, TGFB1, ANXA5, RORC, MET, FGR, PDX1, FOXG1, IFNA5, IFNA16, TOP3A, ESRRG, WNT16, NCR3, UBE2I, DVL3, RNASE1, JAK1, IL6, MLXIP, IFNB1, SMARCA4, FOXO3, CBX5, EDNRA, ADORA3, CXCL8, ARMC10, CLDN2, RACGAP1, LYL1, ISG15, SPHK1, HSF1, CD28, FOXO4, NOC2L, IFNLR1, TCF21, KAT7

Column: oncotarget-09-21930-s004.xlsx-MMM1_5_5day_5uM_EPZ-6438-Upstream_Regulator
Genes (304): PURA, KLF11, IFNL4, TAL1, ZNF217, IL18, E2F2, SUZ12, CSF1, IFNAR1, DDX5, IL1RN, HMGB1, NUMBL, BTRC, RFXANK, IL27, IRF1, CFTR, MTTP, NSD2, USP18, ERBB2, CREB1, ATM, PPRC1, IL6, RUNX3, ECSIT, SOCS3, PGR, RAD21, NELFA, ARF6, DNAJB6, FGF8, ID2, SMARCA4, TOPBP1, SBDS, CALCR, OGA, TP63, RASSF6, CDK9, CCNA2, TSC22D3, HAVCR1, RUNX1, NCF1, TLR4, A2M, SYNM, MSR1, PRL, CCND1, TAB1, RACK1, NR1H4, NLRC5, TAPBP, AP2M1, CLEC4M, MAP3K3, REL, BRD7, CDCA2, SNRK, CD40, DHX9, IL31RA, XRN2, STAT2, CD24, SOX11, SMAD4, YBX1, PRKCA, MAVS, CIITA, BMP4, CSF2, GATA2, POLDIP3, MNT, MAX, PTGER3, PTGES, TRIM29, IFNA2, SAFB2, IRF4, KLF4, BRD2, ANLN, ITGB1, DPY30, SREBF2, PAF1, PIK3CD, SUPT16H, TASP1, CCN5, ISG15, GLI2, IL13, SPDEF, FHIT, ESR2, CXCL12, AR, RASSF1, CCND3, IKBKB, SREBF1, IFNB1, STAT1, CCL5, LARP1, CTNNB1, EGR1, RNF20, TP73, IL17D, TWIST1, ATF4, CD44, KRAS, AREG, BRD4, MACROH2A1, MYCN, IRF8, NUPR1, IFNE, PRKCD, PDCD1, ROCK1, BMP2, IRF9, PFKFB3, HSPA5, IFNL1, CCT5, MET, EPAS1, RIGI, CD40LG, BCAS2, SELPLG, HR, SPHK2, FOXL2, TLR9, SMC3, CDKN2A, RASSF3, PHF1, CST5, PPARGC1A, SMARCB1, SSRP1, IL10, BCOR, KDM5B, CEBPB, JUN, CDK2, NTRK1, SFN, SYVN1, NCR3, HNRNPA2B1, TERT, GPER1, JUND, IFNG, IRF3, SIN3A, PNPT1, DDB1, CBX5, HIF1A, DDX17, DNMT3B, ITGB2, SP3, DHX58, MAPK14, IL4, TBP, CHRNA3, PML, CSF1R, BAG1, BAG6, AZGP1, CARM1, CD14, RARB, NRG1, MYC, ERN1, CIP2A, EBI3, SOCS1, MSC, IL15, LYL1, CNOT7, ICAM1, CLU, DNAJB4, SNAI2, RELB, HSF1, IL31, EGF, HDAC5, MITF, GFI1, EZH2, TNFSF11, RNF216, FABP2, CLTC, DCAF1, JAK1, ECM1, TRPC1, PUF60, ITGAX, CDK5, SATB1, LONP1, HNF4A, FGFR3, SP1, RB1, PPP5C, ELOA, MMP2, TLR7, USF1, THY1, RELA, U2AF2, MAPK9, IKBKE, HERC5, ESR1, TGFB1, MAPK1, TLR3, GAPDH, FLOT1, FCGR2B, PLSCR1, IRF2, RUNX1T1, ITGAM, MUCL1, NCOA1, MAP2K1, RET, RFX5, IKZF3, HIC1, SIN3B, COPS5, SAFB, FSTL3, TP53, SPI1, TFRC, SPTAN1, IL2, EIF2AK2, IL1B, PCDH11Y, MEMO1, RAC1, HNF1A, CEBPA, MAP3K7, IFNAR2, TGM2, IL1A, PLK1, TNF, IGF1, GADD45GIP1, MUC1, PRDM5, CFLAR, HSD11B1, CLDN7, HNRNPA1, STAT3, OSGIN1, KITLG, BTK, TCP1, RBPJ

Column: oncotarget-09-21930-s004.xlsx-MMM1_5_5day_20nM_Pan-Upstream_Regulator
Genes (299): PGF, LYL1, RBPJ, SPP1, HDAC2, IL13, IGF1, TGFB1, IL31, RBL1, ELK1, MBD2, CCNK, MYC, ITGA2, MACROH2A1, ITGAM, PHF8, ISG15, PRPF19, IL7, TRAF7, OGA, HINT1, NELFE, ELOA, RNF187, RASSF3, HSPA5, IFNG, TGM2, CLEC4M, PFKFB3, CCL5, PRL, CDKN1A, TRAF2, SVIL, PRAME, BARD1, AURKB, GABPA, AR, IL15, DDX5, CDK12, CREBZF, PCM1, KDM5B, ESR2, GABPB1, PTEN, MUC16, CALCR, SOCS3, CCT5, RAF1, RFFL, MAP2K1, RNF2, FOXO3, STOX1, MYB, CST5, IDO1, CBX3, YAP1, S100A6, HCAR2, NUMB, SATB1, GSK3B, MAPK9, E2F4, FOXO1, MAPK1, CBX5, IKBKB, PIK3CD, E2F7, KRAS, CINP, SMARCE1, MLH1, MDM4, PYHIN1, MXI1, SUFU, NFE2L2, DNAJB6, U2AF2, CSF1, TCP1, MITF, TAB1, SPTAN1, TNFSF10, UCHL1, RBL2, EIF3E, CLDN2, IL1B, TXN, POU5F1, SYF2, HDAC9, LIN28A, NELFA, RPL5, ZNF451, TRAP1, TP73, MYCN, CARM1, CDK1, DDX17, A2M, E2F1, ITGAX, HSF1, PRKAA2, TREM1, BRD4, MTBP, STAT2, FSTL3, MED6, RBX1, SMARCA2, NUPR1, PHF6, ESR1, ATM, CHRNA3, IL2, NFYB, IL1RN, SMARCA4, GDF15, NUMBL, RNF126, RASSF6, CHEK1, DPY30, TNFRSF8, KIT, HOXA5, HNRNPA2B1, CELF2, TNF, BCL3, EGR1, TXNIP, BAG6, MED1, MYBL2, NSD2, E2F8, AMH, ERBB2, SPHK2, CDKN2A, RNF34, CDK4, NOTCH3, CNOT7, PGR, CDK2, JUNB, TP63, LONP1, KDM5A, NCOA3, MAX, MAP2K2, USP18, IL18, CCNL2, MCRS1, NOX5, PPARGC1A, GSTA4, GMNN, FHIT, E2F3, RARA, CHUK, PBRM1, PAX8, EP400, HAS1, FOXD3, LEP, MAPK12, SMARCB1, E2F2, PAF1, CDKN2B, MNT, STMN1, DDB1, NME1, CDCA2, HEXIM1, TRIB3, XRCC5, NELFCD, TOP1, ARID1A, UXT, SP4, PRKCD, FAS, PPP5C, NFX1, KMT2E, GLI1, ERBIN, TSPYL2, SIN3B, BARX2, PARP9, WT1, CEBPA, HDAC5, PPRC1, NUCLEOLIN, NRAS, KEAP1, RB1, TAL1, NTRK1, UBE3A, IGF2BP1, IFNL1, TP53, SLC5A8, DUOX2, SRSF3, CD24, NFKB1, HYAL1, PDX1, RACK1, SQSTM1, FOXO4, YEATS4, FGF7, PLK1, RALA, TOP3A, EZH2, ATF3, BCAS2, CLU, TSC22D3, HELLS, NPC2, STUB1, IFNA2, SPI1, NFIL3, KLF5, MYCBP, ANLN, CCND1, LGALS1, NDRG1, BRCA1, ATF4, BTK, GAPDH, EIF2AK2, EP300, ITGB4, ATF2, HSD11B1, RALB, ELAVL1, E2F6, ITGA4, KLF4, CREB1, HDAC1, AREG, SHH, STAT1, TOPBP1, JAK2, RABL6, S100B, FOXM1, CTNNB1, SND1, MCPH1, SUV39H1, HES1, ARF1, EIF4G1

Column: oncotarget-09-21930-s004.xlsx-MMM1_5_5day_combo-Upstream_Regulator
Genes (402): FSTL3, TCF4, EFNA1, IL31RA, SATB1, IL1B, A2M, RARA, ATAD2, PRKCA, RBCK1, TLR7, KMT5B, E2F1, ENG, CSF3, RUNX1T1, RHOA, CCND1, FCGR2B, DDB2, IFNA2, BCOR, CDKN1A, FOXO1, IDO1, S100A6, CD24, LYL1, TFDP1, LGALS1, NR3C1, NPSR1, IL5, MAD2L1, CALCR, NELFA, TP53, PHF6, PCM1, TGFB1, TMSB4X, AZGP1, LEF1, FLT3, SSRP1, MAP3K5, DOT1L, DHX9, HDAC1, PTGS2, IFNAR2, HAVCR1, SH3KBP1, NLRC5, NCOR2, CEBPB, NELFE, AJUBA, SYVN1, PPARD, IKBKE, WT1, PDX1, PAF1, ITGB2, DPH5, BTK, ESR1, FOXK2, PKM, FBXW7, TFRC, NTRK1, CEBPA, FOXO4, TLR3, EP300, IL1A, MYCN, SMARCA4, AIMP2, H2AZ1, IGF1, GMNN, ADORA3, PLSCR1, MLH1, NELFCD, GPER1, NRG1, PGR, SPP1, IRF8, CDK4, SMAD4, BCL6, CDC73, MYBL2, EGFR, DICER1, MAX, ZNF451, LATS1, LIN28A, AREG, IFNL4, FOXO3, IL15, BCL2L1, HIF1A, SNRK, BACH1, ESRRG, KITLG, EFNA2, CCNK, SCD, NGFR, SLC29A1, ERBB2, BTG2, F7, SPDEF, IRF3, PRKCI, PPARGC1A, DRAP1, CDCA2, HYAL1, SOCS3, ZBED6, IL31, BCAS2, TRAF2, SAFB, NFYB, KLF5, U2AF2, NME1, SLC5A8, IL33, PPP5C, ITGA5, HSF1, CTNNB1, TRAP1, HDAC9, E2F8, HMGB1, CYP1B1, CDK2, RASSF1, SOD2, CST5, TERT, ZNF217, HCAR2, TSC22D3, MED12, XPO1, SMARCB1, AKT1, KDM5B, JUND, EZH2, TLR9, SYK, NCF1, RB1, IL27, PRKAA2, ERBB4, IFNB1, PCGF2, PUF60, NCOA3, SPTAN1, RPS6KA3, ELK1, AR, GSTA4, CBX5, PRAME, GHRHR, RFXANK, ANXA1, EBI3, ITGA4, CEL, IRF9, PPRC1, POU2F2, CREB1, BAP1, TBX21, STK17A, EIF4G1, CD14, CD46, MED1, JAK1, ACKR3, RBL1, CAV1, REV1, HELLS, HES1, ATF6, E2F6, IRF4, ASAH1, TP73, CINP, RASSF3, KLF4, CLDN7, MXI1, CELF2, SREBF1, PBRM1, DAB2IP, FLOT1, EIF3E, ESRRA, RLIM, SOCS1, BRD7, STAT1, RFX5, RNF20, CARM1, E2F4, CEBPD, JMJD6, PAX5, DPY30, MDM4, ERBIN, NR4A1, IFNL1, CHUK, HEXIM1, HSPA5, NSD3, IRF1, ATF3, HGF, IGFBP7, MEMO1, INSR, FGF7, PPARGC1B, LAMTOR5, ANLN, TOPBP1, PTGES, CCNL2, SUPT16H, KMT2E, E2F5, PNN, DDX5, DDX17, RBPJ, SIN3B, TAL1, ISG15, CSF1, ELAVL1, STAT2, DCAF1, NFKB1, DDB1, KL, E2F3, RNASE1, CDKN1C, PFKFB3, TNFRSF8, SAFB2, NUCLEOLIN, RBL2, SPHK2, C3AR1, CIP2A, TP63, BRCA1, INS, E2F7, MNT, DNAJB4, SIN3A, MAPK9, MYCBP, IL6, GNE, NPC2, NFIL3, HAS1, ATF2, KDM5A, RASSF6, LONP1, ATM, NFE2L2, HOXD10, CHEK1, ITGB1, IGF2BP1, HINT1, IL17D, RBX1, TLR4, PAX8, OSM, KDM8, ICAM1, IL2, TNF, IL3, TREM1, GABPA, RAD21, IL18, TRIB3, MYB, GABPB1, CD40LG, CRTC2, SMC3, CNOT7, MMP2, CDK5, DNMT3B, PTEN, CSF2, MAP2K1, CDK1, RNF2, GAPDH, PADI4, LEP, UXT, KIT, SP1, RARB, IL1RN, TGM2, SYF2, FOXM1, MITF, CCL5, RELA, RABL6, CCN5, SKP2, PHF8, MACROH2A1, AHI1, SOX11, ITGAL, FANCD2, NSD2, USP18, MUCL1, CSF1R, MAP3K14, FH, CDKN2A, GLI2, OGT, RHOC, SMARCE1, RAC1, XRCC5, YAP1, RACK1, GDF15, STUB1, RNASE2, ATF4, NUPR1, ARF1, IFNG, TRPC1, TAB1, PRKCD, MAPK1, MBD2, BRD4, EIF3M, PRL, CAMK2N2, TNFSF11, EIF2AK2, MYC, EIF4E, MAP3K7, HDAC5, E2F2, JUN

Column: oncotarget-09-21930-s004.xlsx-MMM1_Subset_unique-to-combo-Upstream_Regulator
Genes (130): CD24, TGM2, BCL2L1, A2M, NR3C1, MTA3, IL5, LONP1, TAL1, VTCN1, TRAP1, IL1B, TREM1, MAPK9, TRPM2, SF3B1, INSR, TNFRSF13B, IL15, NME1, SPIB, GZMB, RAB1B, CUL4B, ITGB2, MAPK1, CCN1, SDF4, ETS1, MED1, HSF1, BCL6, BRD4, RECQL5, CD46, S100A6, ESR1, SYVN1, CCNK, PPARD, IFNG, IL27, ESRRG, WT1, LAMTOR5, SPDEF, GHRHR, TNF, TLE1, AZGP1, AHI1, IL3, MAP3K5, SEL1L, SMAD4, CACNA1C, IL2, MXI1, MDM4, TP73, ERBB2, RABL6, ICAM1, SOX11, AIMP2, POU2F2, PRMT1, TBX21, PAX5, LNX2, TRAF3, CERS5, E2F4, HIF1A, RND3, EIF2AK4, EGFR, F7, SIRT1, E2F5, AJUBA, YAP1, MITF, ZDHHC2, BTG2, FOXP1, JMJD6, SOCS1, MYC, MYCN, SKP2, CD40LG, ISX, RLIM, NUPR1, DCAF1, FGF21, RAE1, EIF3M, DOT1L, ASAH1, KDM8, ATF6, FOXO3, TP53, ATF4, TLR7, ELAVL1, ZBED1, NSD3, SCD, CST5, IL6, STK17A, PRKCD, BCL2, SH3KBP1, FOXM1, OGT, CDKN2A, SPP1, ESRRA, BRCA1, KL, EDEM1, MAX, PPARGC1B, RARA, ITGAL, WWP2
